Paper: PMC4180099 (part 1 of 3)
Gene lists read by software from the paper's tables and supplementary files (Rummagene). Names were converted to human gene symbols, whatever the organism studied; row order is not kept.

Column: NIHMS566180-supplement-Supp_Table9.xlsx-NCOA4_AP-MS_8988T-NCOA4_AP-MS_8988T_293T_statistics_table
Caption: as HERC2 and NEURL4, which are known to associate with each other (Fig. 2e, **Supplementary Table 9**)
Genes (222): PHGDH HSP90AB1 ACTN1 HNRNPD H2BC12 RPLP0 DCD ACTA2 ANXA7 AHNAK RPL14 RNH1 HSPA6 HNRNPF TXN GAPDH TUBB4B ILF2 PRKDC HSP90B1 HSPA8 RPL21 SNRPE HSPA9 KRT9 PCBP2 TUBA1A RPS15A CPNE2 FUS RPL23 PTBP1 SDHA RPL3 HSPD1 EEF1A1 HNRNPA3 PFKP CTTN XRN2 HNRNPA2B1 RPS4X SLC25A6 TUBA4B KRT6B DAZAP1 TTN TRIM28 YAP1 KRT2 KRT5 HNRNPH1 DHX15 CTPS1 RPL9 HSPA5 HNRNPC RPS20 DLAT C1QBP PKM JUP OTUD3 HNRNPK RPS25 SEC23A HSP90AA1 PDIA6 VCP CCT7 H2AC4 INPP5D RPS16 PCBD1 RPL4 RPL15 H1-4 FLNC MGRN1 CCT4 HNRNPM CAD VCPIP1 KRT17 HNRNPAB SLC25A11 DDX3X ATP5F1A DNAJA2 NUP210 SNRNP70 CCT8 RPL17 HERC2 RPS6 HNRNPU PRDX1 HUWE1 MCM5 NFKB1 TUBB6 ILF3 CIRBP RPS10 RPLP2 RPS28 ATP5F1B VIM SNRPB TCP1 HNRNPH3 LACTB PSMD14 ASPH RPL5 KRT6C DNAJA1 HNRNPA0 SRSF5 RBBP4 YBX1 RPL7A DSP CLTA AKT2 RPL27A HSPA1B TRAP1 STAU1 UGGT1 TGM2 LGALS3BP UBB SLC25A3 AHCY RPS27 DYNC1H1 NPM1 SNRPA HNRNPA1 SKP1 KRT10 CFL1 PARP1 CLTC KRT1 ATG4B SLC3A2 RPL13 ACTB FLNA DDX5 SRSF3 SLC30A9 HNRNPDL RPL6 EWSR1 DNAJC10 RPL11 GALC RPS3 CCT2 NCOA4 PSMC1 KRT14 TFG RPL7 CCT6A SNRPC RPS18 AKT1 PCBP1 SNRPD1 TIA1 KRT72 RPS24 DDB1 FTL KRT77 RPL12 SYNCRIP TMEM33 ENO1 TUBB SF3B3 ELP3 LGALS1 PCNA RPS26 KRT8 EIF3F RPLP1 PLEC NUCLEOLIN RPL30 HSPE1 PABPC1 FTH1 PPIA RUVBL2 MCM7 BAG2 ARF4 DHX9 RPS2 FASN GSTP1 H4C14 HNRNPUL1 RPL18 RPSA FLNB ATP2A2 TRIM21 MCM3 HSPH1 RPS8 RPL31 TUFM RTCB QPCT KRT16

Column: NIHMS566180-supplement-Supp_Table9.xlsx-NCOA4_AP-MS_PANC1-NCOA4_AP-MS_PANC1_PANC1_statistics_table
Caption: as HERC2 and NEURL4, which are known to associate with each other (Fig. 2e, **Supplementary Table 9**)
Genes (437): VCP RPS20 P4HB ACAT1 AGO3 MRPS18B LYAR IGF2BP1 ZFR FTH1 DAP3 RBM14 SF3B4 HNRNPD GALC CPSF1 EIF4A1 RSL1D1 HNRNPH3 COLGALT1 ILF3 MAPKAPK2 SRPK1 PPIB DCD CUL3 MRPS5 ACTN4 RNMT FTSJ3 HSP90AA1 SPATS2L RPL10A NKRF NUFIP2 TRIM21 KRT1 RPLP1 H2AC4 FLNB LUC7L SEC31A RPSA TFAM RPL13A HSPA1B SEC13 RPS10 AIFM1 PLRG1 FUS MOV10 KRT9 AP2B1 TNRC6C SAFB2 MMP2 PFN2 HSPB1 LUC7L2 RPL18 P4HA1 FAM120A PRDX3 TARDBP U2AF2 CHLSN YTHDC2 ERP29 EIF2S1 KPNA5 HP1BP3 SNRPE MRPS21 RPS28 RPS17 RPL5 TNRC6B SNRPB RPS11 ACTB DHX15 IGF2BP3 HSPA9 TRAP1 ATXN2L RPL19 RBBP4 RPL28 HNRNPUL2 SLC25A5 RPS18 HNRNPAB TSLIG3A MRPS9 SKP1 RRBP1 SRSF5 SNRNP200 PUF60 VIM SRRM2 YBX1 RPS21 ZC3HAV1 DHX30 RPS2 PPIG RPL23A RPL31 EEF1G FLG2 SNRPA1 RPL27A DHX9 KRT8 ZCCHC8 PDCD6IP HNRNPK DLAT DDX3X MYBBP1A PLOD3 RPL30 DDX5 RPL13 LARP7 PCBD1 RUVBL1 YLPM1 PDIA6 MRPS22 MRPS35 MTREX RBMX UBAP2L PURB YWHAQ SRRM1 ELAVL1 SUPT5H UBB RPL15 MRPS25 RTRAF SEC24B RPL21 RPL4 FAU RTCB EEF1B2 CIRBP JUP RBM34 MYH9 RPS8 RPLP0 DDX6 HSPA6 RPL6 RPL24 ARID1A RBM3 SMARCB1 GRSF1 TOP1 BRIX1 PKM TIMM50 HNRNPA1 RPL7 HNRNPF CLTA RPS25 FTL TNRC6A KRT14 NCOA4 DDX50 HNRNPU PRPF39 RPL27 NPM1 RPL3 SDHB TIAL1 RPS26 NOP58 SSR4 HNRNPL RPL35A LUC7L3 HNRNPA0 NUDT21 SF3B2 AGO1 MRPS23 SF3A3 BAG4 PABPC1 STAU1 UGGT1 WDR82 CCAR2 DDX18 NUCLEOLIN H2BC12 CARM1 FUBP1 NPLOC4 SEMA3C RPL23 CLTC DNAJC9 SLC3A2 PTCD3 S100A11 HSP90AB1 SNRPD2 ECH1 PHAX SRSF7 XRN2 MRPL49 AKAP8 HNRNPC RPS15A CTTN HSP90B1 C1QBP SRSF4 RPL29 ABCF1 DPF2 PRP4K KRT18 H1-0 RRS1 AGO2 U2SURP MRPS2 TUBB4B MACF1 NCBP1 MYO6 DNAJC10 RPS7 TRA2B CAVIN1 SMARCC2 DDX46 ATP5F1A RBM25 NCBP3 RPL11 PPIA ILF2 TFG SSBP1 HNRNPM NAP1L1 RPS29 RPS3 WDR5 KPNA1 NIFK OPA1 PLOD1 PRDX1 MEA1 SF3B1 IFIT5 KRT10 PRDX4 RPS3A H1-4 PABPC4 RPL8 NCBP2 RBM39 SRSF10 PWP1 ALYREF CDC5L YWHAG DDX21 RAMAC HSPA4 AMPD1 TRIM28 RPS4X SNX9 PDCD6 SF3A1 RPL36 HNRNPA3 HSPA5 PAIP2 EEF1A1 TUBA1B SNRNP70 MRPS7 EPRS1 G3BP1 PURA SKIC8 AP2A2 EZR NAT10 MRPS17 SS18 KPNA3 PTBP1 SDHA SF3B3 RBM4 SNRPG SRSF1 SNRPC RPS13 RPL26 TSR1 MRPS28 SYNCRIP SNRPA PRMT5 DAZAP1 RPL17 HNRNPH1 EIF6 RNPS1 SNRPD1 MRPS27 RPL12 NSUN2 HELZ2 KPNB1 HNRNPA2B1 EWSR1 H1-5 SEC24C TTN HSPH1 RPL22 RPS16 SSB RPS9 LANCL1 GAPDH MVP FN3KRP MAP7D1 G3BP2 LARP1 FXR1 RPL7A SNRPD3 RSL24D1 RPLP2 MRPL15 SLC25A3 RPS14 SRSF3 SEC23A SART3 MYL6 HNRNPR LGALS3BP TIA1 SERBP1 MRPS34 HSPA8 BANF1 STRAP SOD1 XAB2 RPS6 RALY TSLIG3B THRAP3 RPL37A RPS5 PAXBP1 KRT19 CTSD MRPS31 RPF2 KHSRP SEC24A RBM7 FBL HNRNPDL RPL32 SEC16A DDX1 CAPRIN1 PFN1 PRPF19 GRWD1 PRMT1 COL18A1 RPL35 RCN2 RPS23 RPL14 PABPN1 SMARCC1 DHX36 IGF2BP2 HNRNPUL1 ERAL1 PCBP2 RPL18A PCBP1 PPP1R15A DDX17 HNRNPH2 CPNE2 KPNA2 TRMT1L RBM4B SNRPF MATR3 NOP2 PADI2 PRPF40A SRSF2 EXOSC6 KRT2 TAF15 RPS24 TUBB CUL5 RPS19 MRPS6 TIMP2 FAM120B

Column: NIHMS566180-supplement-Supp_Table9.xlsx-FTH1_AP-MS_293T-FTH1_AP-MS_293T_293T_statistics_table
Caption: as HERC2 and NEURL4, which are known to associate with each other (Fig. 2e, **Supplementary Table 9**)
Genes (574): PFDN2 NOP56 MRPS28 GABARAPL2 RPS24 STAU1 PRKDC BAG4 MATR3 SSR4 SF3B6 SMC1A TPI1 RPL38 CNP RPS20 MYH9 TRAP1 ALDH18A1 IGF2BP2 UBA1 HNRNPM YWHAG RBBP4 ETFA SNRPC ECI2 TARDBP LRRC47 EEF1G NCOA4 PGRMC1 PBX2 PRDX2 PRPS2 PABPN1 HADHA STT3A IRS4 TMCO1 EIF5A RPS8 YWHAH HACD3 NDUFS7 TASOR EXOSC2 RPN2 HNRNPU LACTB MTHFD1 TNRC6B SNRPF ELAVL1 EIF4A1 NSA2 FAR1 PURA SLC1A5 RPN1 EFTUD2 PRDX6 ABCF2 POLR2C ATP2B1 TIMM50 HSPA4 LGALS3BP DAP3 HNRNPD CHAF1B CPT1A MTHFD2 RBM14 KPNB1 RAB5C NEK1 KPNA2 GIGYF2 SRPRB FARSA RBM39 RPS10 CSTB CDKN2A TMEM165 PSMD2 DHX36 CCT2 GTPBP1 FTL RPL13A TRIM33 RPL14 PTBP1 ATP5F1B SEC16A PDIA6 MCCC2 RPL11 AGL RPS16 CAD PCBP1 NUP155 TRMT112 RFC2 IARS1 DYNC1H1 DDX21 CARM1 RANBP2 PRDX5 H1-4 ACLY SYNCRIP MCM7 DUT CAPRIN1 H4C14 TAF6L LARS1 ALYREF AGK RPS6 NACA DNAJC10 ACTC1 SNRNP200 SF3B3 WDR62 SRSF1 TIA1 SNRPD1 COXFA4 SELENOF RANBP1 PFN2 KRT8 OSGEP GALK1 BAG2 TUBB4B HNRNPC RPL27A ASH1L RPLP0 RUVBL2 ATP2A2 DPM1 ATP5F1A SSB BLVRA AHCY ATP5PO KPNA3 RPL10A HSD17B10 TUBA1A RPLP2 NAP1L4 TTC4 COX4I1 RPS21 RPS11 XXYLT1 RPL5 BUB3 ATP13A1 MRPS27 DDB1 PLOD3 PRPF19 CFL1 PLS3 RPL28 GMPPA NPEPPS RPL18A NCBP1 PHGDH CTPS1 EWSR1 SRSF2 CDC5L HSDL2 GEMIN5 IMMT ASPH U2AF2 MRPL23 TUBB HNRNPA1 HCFC1 IGF2BP3 CCT5 MCM3 RPS27 ELAVL2 CALD1 CDK4 EIF4A3 RHOT2 RPL12 H2AC4 COPB1 HSPA8 RPL23 RPL13 ENO1 HNRNPH3 PCBP2 DGKI RBMS1 DCAKD SELENOH YBX1 CCAR2 EEF2 CTSZ GTF3C5 PDHB SNRPE RPL31 TUBA1C SPTLC1 RPS14 ARNT HSPA6 RFC5 FLNA RCC2 CTTN AP3S1 NSF CLPX CAMK2D ALDH1B1 RPL15 HNRNPF RPL19 HAT1 RPS3 SNRPD3 VBP1 UBR5 LDHB PTRH2 DNAJA3 XRN2 LUC7L2 SNW1 MOV10 RTCA HNRNPA3 ZMYM6 CUL3 DNAJB11 MKI67 RPS2 DNAJC9 RPS28 HSPA1L RPS18 RPS7 HUWE1 SCO2 RPL9 PSMD3 XRCC5 RPS17 EEF1D RPL7A TFG HSP90AB1 DNAJA1 SLIRP MTHFD1L HSPH1 GFER AAMP SMARCA4 EXOSC10 RPL23A G3BP2 DHX30 FASN RPL6 CSDE1 TECR FLII TRIM28 SLC27A4 TUBB6 QPCTL TCAF1 USP11 RPL36 RPL8 NFS1 FKBP8 HM13 C1QBP RPL18 IDH3B AIFM1 SACM1L COPA POLD1 RPL32 IPO7 DDX1 STUB1 RPL24 HNRNPA2B1 RTCB NTPCR MAP1B SNRPB NAP1L1 YBX3 SLC3A2 NRAP NAGK HSPA5 CCT4 RPS26 ATAD3A LMNA CRKL NOL9 RPL4 PIN4 RPL37A SLC25A13 SMC4 SCAMP3 LARP1B UBB PLK1 RANGAP1 HSPD1 SNRPB2 ATP5F1C TUBA4B RPL22 SEH1L SNRPG RPL17 PABPC1 PSMC3 FUS KIF5B SHMT2 MSH6 H2BC12 RPL21 ABCF1 KLC1 PPIA RPL35 DNAJA2 LUC7L3 SRSF5 TMEM33 PDHA1 FRA10AC1 HNRNPL CLPB RBMX CETN2 ZNF326 PRMT1 VIM AGO2 SERBP1 HNRNPK SNX9 COPB2 DDX17 ZNF140 ILF2 RTRAF CANX MAGED2 SDHB SLC25A1 RPS15 GAPDH DLST HSPA9 UQCC5 DDX39A YAP1 DAZAP1 TCP1 RPS4X AURKB CLTCL1 DNAJC7 EEF1B2 SSR1 DLD RNPS1 STRAP ACTB KRT1 CDC42EP1 DDX5 RO60 HSD17B4 LMNB1 DHX9 KRT2 HNRNPH2 TAF15 HSPA4L NT5DC2 AASDHPPT ACBD3 DSTN PKP2 ATP5MK HNRNPUL2 POLR2B LDHA RPL7 DDX6 TIMM23 LAS1L CDC73 PGAM5 PSMA7 YWHAE FLNC NUCLEOLIN HK1 RPL3 PABPC4 RPS19 FTH1 PPP2CB NUP210 PSMC5 GMDS MMUT ORC4 H1-10 GRWD1 VCP CTNND1 AGO1 ST13 POLR1C TXN GMPS EEF1A1 DNAH14 DDX3X ARF4 SLC25A22 BOLA2B TTN PCMT1 SLC25A11 CCT6A MRFAP1 HDLBP ACTR1A EIF2S2 GSPT1 ALDH3A2 PRPSAP1 HNRNPDL CCT3 PLOD2 RPS3A SEC23A CCT8 FAM120A HNRNPH1 SEC23B HNRNPR PYCR1 SLC25A12 NSUN2 HPRT1 POLR2H NONO USP7 QPCT GPX1 ACSL3 KIF2A RPS15A MSH2 ZMYM4 MCM5 HSP90AA1 UGGT1 SRSF3 MAP7D1 RPL29 TIAL1 HNRNPAB PSMC6 NPM1 DYNC1LI1 ABCD3 UQCRC2 HSPA1B SLC25A3 ATP5MF CCT7 PFKP MRPL12 HNRNPA0 CAND1 PCNA SART3 SLC16A10 SNRPA1 TUBB2A KHDRBS1 SNRNP70 SLC35E1 HSP90B1 SLC25A5 RPS9 RUVBL1 PRDX3 PRDX1 POLDIP2 EIF3F NUP93 ACTBL2 OAT ATP1A1 RPSA SLC25A6 CPSF6 COQ8A HNRNPUL1 ELP1 NOP58 TUFM MCM10 PYCR3 CFAP410 WRNIP1 U2AF1 EIF4G3 RPL27 CSRP2 RPS13 NDUFAF3 RPS23 SKP1 YWHAQ ILF3 BSG MRPL3 TSLIG3A RPS25 KHSRP QKI KRT72 PKM CHCHD4 LRPPRC IGF2BP1 SERPINH1 PLOD1 G3BP1

Column: NIHMS566180-supplement-Supp_Table5.xlsx-Supplementary_Table_5-Supplementary_Table_5_PANC1_and_MCF7_overlap_and_Class_1_and_2_Candidate_List
Caption: proteins that may be non-specifically captured by bulk autophagy. We identified 86 proteins with log2(H:L)>1.**5**
Genes (85): TGFBR2 LGALS8 BROX ITCH STX6 ADGRG6 VPS13C PTPRS TAX1BP1 MAP1LC3B2 IFNGR1 ANGPTL4 ADGRG1 LDLR GINM1 BAG3 ANTXR1 PRKACA RNF149 OPTN TMF1 PTPRF NRP1 DAG1 PLAU CLU ITM2C VPS26A CCN1 CALCOCO1 SEMA3C BMPR1A IL13RA1 GABARAPL2 TPRG1L PTPRK TOM1L1 CD320 SQSTM1 FAT1 MGRN1 STAM2 UGCG CACHD1 FKBP15 WASHC4 MFGE8 OSBP KEAP1 ITM2B CD81 BMPR2 LAPTM4A SDC4 SHC1 ANTXR2 ARRDC3 CD83 TRIM4 RAB24 TMEM248 CALCOCO2 NOTCH2 APLP2 SLC38A2 TNFRSF10B FYCO1 TMEM59 OSMR NCOA4 APP PRSS23 JAK1 HSPA13 IL6ST TNIP1 PDXDC1 MAP1B STX17 SPG21 NBR1 SEMA4B NDFIP1 SNX17 STMN3

Column: NIHMS566180-supplement-Supp_Table5.xlsx-Supplementary_Table_5-Unnamed_1
Caption: proteins that may be non-specifically captured by bulk autophagy. We identified 86 proteins with log2(H:L)>1.**5**
Genes (101): MGRN1 ANTXR1 SORL1 NOTCH2 SLC12A9 RNF130 SERPINE2 PI4K2A VAMP8 ECE1 APLP2 HS6ST2 MFGE8 SLC7A2 IL6ST LAMA5 OSMR ITM2C LNPEP NOTCH3 ITCH FAT1 SLC38A2 TIMP1 GABARAPL2 SPP1 EPHA5 ATP6V1H CDH11 CCPG1 SCAMP3 DNER LAMB1 LRP12 TMEM59 RAB7A JAK1 LAMA1 FN1 TRPV2 ADGRG1 LIFR SLC20A1 NCOA4 TSPAN7 SPTLC1 LRP11 TMEM63A SFT2D2 ADAM9 NBR1 CD320 ENG GPC1 FTL KIDINS220 GJA1 ADGRD1 ATRN YIPF3 NAPA APP LAPTM4A BACE2 CD109 LDLR PTTG1IP QPCT ATP6V1A RAB4A SLC4A2 WASHC5 COL5A2 EPHA2 ITM2B CD81 RAB14 CDH13 CALCOCO2 IFITM1 CLU TFRC GPRC5A NDFIP1 TNFRSF10B UGCG YIPF6 RAB20 CLDN1 IFNGR1 KCNE4 SQSTM1 ADGRG6 SCARA5 STX6 TMEM9 TAX1BP1 SYNGR2 FTH1 SLC7A1 LRP10

Column: NIHMS566180-supplement-Supp_Table5.xlsx-Supplementary_Table_5-Unnamed_2
Caption: proteins that may be non-specifically captured by bulk autophagy. We identified 86 proteins with log2(H:L)>1.**5**
Genes (153): VAMP8 GINM1 TSPAN7 DAG1 SHC1 GJA1 IFNGR1 EPHA2 PTPRS PTPRK SLC20A1 YIPF6 IL13RA1 NAPA HSPA13 CD320 IFITM1 RNF149 ADGRG6 LAMA5 FAT1 BMPR2 SLC38A2 APLP2 STX6 TNFRSF10B DNER EPHA5 LDLR APP ANGPTL4 SNX17 TOM1L1 TRPV2 CLDN1 LAMA1 SLC12A9 STX17 SYNGR2 MFGE8 SPG21 NCOA4 SCARA5 ITCH BMPR1A WASHC5 TPRG1L LAMB1 UGCG SPP1 BACE2 ANTXR2 ATRN SLC4A2 ADGRD1 CLU CD83 ADAM9 RAB7A STAM2 CCN1 LRP11 NRP1 TNIP1 TMF1 FN1 MGRN1 OSBP BAG3 CALCOCO1 KIDINS220 LRP12 LGALS8 CD109 SFT2D2 SQSTM1 PDXDC1 RNF130 COL5A2 CD81 NOTCH3 PI4K2A MAP1LC3B2 CACHD1 ATP6V1H PTTG1IP LNPEP KEAP1 FTH1 ECE1 HS6ST2 TRIM4 LRP10 YIPF3 TFRC TAX1BP1 TMEM9 MAP1B SERPINE2 CDH13 QPCT GPRC5A SPTLC1 VPS26A RAB20 SEMA3C PLAU SEMA4B OSMR TIMP1 FTL ANTXR1 PRSS23 NDFIP1 STMN3 SCAMP3 SLC7A2 CDH11 SLC7A1 NBR1 SDC4 ITM2C VPS13C KCNE4 LAPTM4A ENG SORL1 PRKACA ADGRG1 TMEM59 FYCO1 GABARAPL2 RAB24 CALCOCO2 GPC1 LIFR ATP6V1A TMEM248 NOTCH2 IL6ST TMEM63A CCPG1 ITM2B PTPRF OPTN FKBP15 ARRDC3 BROX WASHC4 JAK1 TGFBR2 RAB14 RAB4A

Column: NIHMS566180-supplement-Supp_Table5.xlsx-Supplementary_Table_5-Unnamed_3
Caption: proteins that may be non-specifically captured by bulk autophagy. We identified 86 proteins with log2(H:L)>1.**5**
Genes (50): NCOA4 CLU ADGRG1 SNX17 SDC4 RNF149 CALCOCO1 STX6 ITCH TMEM59 SLC7A1 UGCG ATP6V1H CALCOCO2 ANTXR1 JAK1 FYCO1 VPS26A ITM2C NOTCH2 OPTN CD320 MGRN1 LGALS8 MAP1LC3B2 GABARAPL2 MFGE8 NBR1 ITM2B SQSTM1 RAB7A LAPTM4A APP STX17 RNF130 APLP2 IL6ST TNFRSF10B NRP1 PRKACA TAX1BP1 NDFIP1 SLC38A2 KEAP1 FAT1 IFNGR1 NAPA TMF1 SPTLC1 OSMR

Column: NIHMS566180-supplement-Supp_Table5.xlsx-Supplementary_Table_5-Unnamed_4
Caption: proteins that may be non-specifically captured by bulk autophagy. We identified 86 proteins with log2(H:L)>1.**5**
Genes (50): RHOB SERINC1 RB1CC1 SGCE ATG9A TNFRSF1A SPINT2 VPS35 NDFIP2 PRKAR1B LGR4 MFAP3L SCYL1 SNX27 APLP1 VTA1 CSNK1D CRIM1 TBK1 TMEM132A RNF213 PRKAR1A TOM1L2 TOLLIP IL10RB IL4R EDIL3 HLA-E TMEM185A SNX3 PMEPA1 PCDHGC3 CCN2 DKK3 PRKACB VASN SDC1 PLEKHB2 MXRA8 WBP2 GDF15 TNFRSF21 TBC1D15 NRSN2 RNF11 NEDD4 RET PRKACG HMGCR CHM

Column: NIHMS566180-supplement-Supp_Table5.xlsx-Supplementary_Table_5-Unnamed_5
Caption: proteins that may be non-specifically captured by bulk autophagy. We identified 86 proteins with log2(H:L)>1.**5**
Genes (203): STX6 WASHC4 TMEM248 RNF11 MXRA8 SPTLC1 SDC1 TSPAN7 CCN1 ADGRD1 ANGPTL4 UGCG RNF213 PRKACA GINM1 SLC12A9 IL6ST SEMA4B NBR1 CALCOCO1 BMPR1A NOTCH3 LNPEP VASN CD81 SNX3 ITM2B TNIP1 TPRG1L LAMB1 EPHA2 PCDHGC3 TMF1 ANTXR2 VPS26A APLP2 DAG1 TRPV2 DKK3 LGR4 SLC38A2 MGRN1 PRKACB CCPG1 FTL LGALS8 CD83 RAB4A TOM1L1 FYCO1 MAP1B TMEM63A KCNE4 GPC1 PDXDC1 MFAP3L PRKAR1A SDC4 PRKAR1B SPINT2 VPS13C CDH11 TIMP1 TBK1 SERINC1 RNF149 PTPRS CD109 SQSTM1 SLC20A1 PMEPA1 SHC1 NRSN2 OSBP ADGRG6 LIFR RAB24 FKBP15 YIPF3 LAMA1 IL4R LAPTM4A TNFRSF21 TMEM9 SGCE EPHA5 SPG21 HS6ST2 ANTXR1 IL10RB TOLLIP TNFRSF10B SCARA5 STAM2 FAT1 FTH1 PTPRK DNER ATP6V1A WASHC5 VAMP8 SERPINE2 RNF130 QPCT PI4K2A SORL1 IFITM1 RAB20 COL5A2 ECE1 TNFRSF1A CRIM1 APLP1 ITM2C PLAU SLC7A1 RHOB JAK1 ARRDC3 TOM1L2 PRSS23 TRIM4 APP SNX17 SPP1 OSMR NOTCH2 CLU IFNGR1 BROX VTA1 IL13RA1 CALCOCO2 HSPA13 CHM PTTG1IP KEAP1 TMEM185A MFGE8 PRKACG RB1CC1 SCYL1 TFRC ADGRG1 TBC1D15 EDIL3 CCN2 GPRC5A FN1 VPS35 ATP6V1H ENG ATRN ADAM9 HLA-E NRP1 CACHD1 NDFIP1 STX17 MAP1LC3B WBP2 TMEM132A GABARAPL2 GJA1 TMEM59 ATG9A YIPF6 NDFIP2 SLC7A2 BAG3 CSNK1D SFT2D2 RAB7A BMPR2 CDH13 NCOA4 CD320 NAPA LAMA5 STMN3 NEDD4 LRP10 RAB14 TAX1BP1 LRP12 TGFBR2 KIDINS220 CLDN1 SYNGR2 PLEKHB2 ITCH SLC4A2 HMGCR SEMA3C RET LRP11 BACE2 OPTN LDLR GDF15 SCAMP3 SNX27 PTPRF

Column: NIHMS566180-supplement-Supp_Table3.xlsx-Supp_Table_3A_-_PANC1_EX1-Unnamed_1
Caption: both MCF7 replicates (Pearson correlation of 0.89) (Fig. 1c, d, Extended Data fig. 1j, **Supplementary Tables 3**)
Genes (2192): NDUFA12 ABHD10 ARL4C CPT2 PTPRA CDH2 PSMC5 ERGIC1 XPR1 TIMM50 ASPH RPL13A VAPB NDUFAF2 YME1L1 AHSA1 PDHA1 ACOX1 NDUFV1 TKT ARRB1 GLB1 RAB8B AIDA PAFAH1B1 DIABLO VTN SPRYD7 TXNDC5 RPL21 SYPL1 VPS41 TMED4 SERPINH1 RPL26 EMD SEC22B SLC39A9 TMEM237 NDUFS8 TOM1L2 TMEM87B SPAG9 PSMA4 IDH3B SRM FAM3C CSE1L FLNA FAM3A EMC2 PIGT CS DNAJA2 HSPA4 OSBPL1A CHID1 PDXDC1 SLC25A5 PEX14 CD83 CES1 TM9SF4 ACTR1A PKP4 PDIA3 KDELR3 LAMTOR2 PPME1 MBOAT7 TBCB SDHAF2 TIMM44 NAT14 PYCR2 SLCO3A1 VAMP5 RPS9 VPS26C EIF4B ATP6V1E1 OSMR GOT1 CCT8 CMIP CCT3 H2AC11 LYPLA1 TOR1B TPD52 GALNS EIF5 RAB6A TP53BP2 ITPRIP FKBP4 KARS1 NDUFB11 MRPL45 PTBP1 GM2A PDHX CCDC93 ABCA3 SHC1 TAOK1 PHLDA1 EMC7 RPL9 GPRIN1 ACTN1 RALA ERLEC1 CHST11 PITRM1 ADAM17 CCDC90B ACTN2 FRMD6 EPRS1 DNM2 RPS15 B2M APOC1 ATP5F1B ITGA6 PON2 STX6 AFG3L2 HSPA2 CHSY1 MRPS18B RPS6 RPSA MT-ATP6 GNB3 CTSA ITGA2 TNC CHM S100A7 RPL29 RAB27A CARS1 CTNND1 NAP1L4 F11R TSPAN15 CRABP2 HS2ST1 DDX3X RAB23 IMPA1 TNIP1 RMC1 PDLIM7 TMEM109 CCM2 LRPAP1 UMPS TFAM GOLM1 HPRT1 SLC6A8 RAB3A NFU1 TAOK3 PPIH EEF1D MIMS1 EEF1G RAB7A STMN2 PA2G4 SLC33A1 HFE TMEM245 IDH3G EGFR PCCB MRPL14 RPS3A CHMP2A MRPL15 ENTPD6 FMNL3 HTATIP2 SLC25A1 MAP4K4 MAN1A2 NDUFB6 TNS3 PPFIBP1 FSCN1 MYO1B GNS MYOF BTN2A1 RPS13 ALPG UQCRC1 RPL13 TPCN1 RPL6 LGALS8 STX4 GTPBP10 VAMP7 NCSTN OSBPL11 MSRB3 LDHB PIP4P1 ACAA2 CACNA2D1 ABR ECH1 BCL2L12 RPL10A H2BC11 TFB2M SARS2 COX7A2 PTPRF NIPSNAP1 STK24 GLUD1 GMFB CRELD2 EOGT TFB1M LAMP2 PPA1 SH3BGRL3 TMED7 MTHFD1L LMAN2L ATP5PF VTA1 MYH14 DDX1 B3GNT7 DDAH1 PFKP P4HB SRP72 RNF149 MYO6 TNFRSF10D SKP1 CLIC1 DNAJB12 SAYSD1 PARP1 PCMT1 TAP2 ZDHHC13 RER1 KIF5B STXBP3 CHCHD4 UGGT1 YBX1 ATL2 GALNT2 TVP23B ACTB IDH1 EXOC6 MRPS26 MAN1A1 RALB ACADSB AP2B1 TMBIM6 RAP2C SIDT2 ABCC4 DIP2B ABCC3 ITGB4 SAR1A NUCLEOLIN PGAM5 CCNB1 MRPS27 HSPA5 CLIP1 MRPS5 CAPG RAB10 EHD4 EFHD1 AGK FN3KRP SLMAP OCIAD1 TRMT10C ABHD6 UBE2N UBE2G2 TPP1 MOGS SOAT1 RPL28 NPC1 SCO1 LAMTOR3 DNAJC11 OPTN ROBO1 TRIM59 RNF19A GNAS ALG2 REXO2 NDUFA5 TPM4 PHB2 MAT2A ENO1 CPT1A STT3A RTCB CTNNB1 EIF3I TFRC PSMD11 ATP5PO ATP11C TRIM4 RAB1A TCP1 ATP6V1A IARS1 CCT4 GLRX3 UBE2L3 MTPN PGAM1 BASP1 MYL6 PPIC USP8 PI4K2B MRPL53 CNPY2 SAMM50 PIP4K2C RAB2A DLD AP1B1 DHX30 LZIC SVIP RAB34 STXBP5 BMPR1A EIF3D SUMO3 CPD MANEA MRPL19 NDST2 BCKDK ARPC1B TBC1D10A DYNC1H1 NRAS KTN1 WARS1 SH3BP4 TMEM230 RAC2 HNRNPA2B1 SLC7A5 EXT1 SRPRB SLC16A3 USP5 ARPC2 RAB35 PYGB PAICS GLS ATP6V1C1 HNRNPCL1 GOSR1 PFN2 OCIAD2 H1-4 FH MTPAP ETFB CTSD LDAH FKBP9 RPL19 BZW2 FAM91A1 ATP5PD EFCAB14 YWHAG SUMF2 RNF13 VCP WDR1 ACBD3 ALDH2 GDI1 DNAJB1 PANX1 MRPS9 MTDH RDX ALDH1A3 PIK3R4 RAB5B NSF HSP90AB1 PRSS23 CARS2 LAMA4 HNRNPU UQCRC2 ANXA6 COMMD9 ESYT2 UFSP2 TMEM63B SNX17 COL5A2 SPECC1 CHCHD3 CD63 COMMD7 TUBB3 SLC7A1 PLD3 NUCB2 ALDH4A1 EEF1A2 PTK7 CORO1C GRSF1 ECHDC1 MIA3 DCTN2 SLC9A7 ACADM SLC9A6 RPS16 SERPINB6 PARVB CKAP4 TIMM9 HSD17B4 PTDSS2 ATP6V1G1 CDC42 STX5 P3H2 ZMPSTE24 PPT1 ICAM1 MYH9 TMOD3 TIMM13 SFN SDF2L1 PHB1 ABCG2 GNAI2 SPCS1 FUCA2 RPS21 LAP3 ATP7A NDUFC1 LRRC57 ANXA11 SPRYD4 ST13 SUCLA2 CYC1 NPEPPS TGM2 SEPTIN10 RENBP IGF2R PTTG1IP RTN3 CXADR ARL1 IFNGR1 VCL SEC24C TOLLIP RPL14 POFUT2 PDIA5 UXS1 MRPL50 WASHC2A PSMD3 GRINA RACK1 AP1S1 HSPA13 MAP2K1 PSME1 JAGN1 DRG1 DECR1 LGALS3BP SDC1 PNPLA6 RPLP0 FLCN SSR1 KLC1 CRIP2 GALNT7 MTHFD1 SEL1L CTPS1 VAT1 SLC30A1 CLPB ITGB3 AHNAK2 ARFGAP1 VAMP4 TMEM38B NF2 RPL23A VRK2 UQCRB PHPT1 ADAM10 RPL36 CAD H2BC12 RRAS CRYZ LDHA CCL2 SMS C1GALT1C1 NAPG PEX3 COPA TALDO1 CCDC47 RDH13 CHORDC1 ERAL1 MRPL30 PLA2G15 TOR1AIP1 NPM1 NHERF2 ATIC SYTL2 ARL15 GABARAPL2 RANBP1 MAP2K2 VTI1B ACSL4 NDUFB8 NDUFB3 PRKCI HACD3 TECR SEC23IP RPL8 DERL2 FAR1 ATP11A VDAC2 SLC12A7 PDLIM1 DDOST HSPA4L ADSS2 HGS ALDH3A2 SRP54 RAB5A SLC39A3 IDS COPZ1 IPO9 RPL15 PGM1 COPG1 TMX1 NDUFS6 UQCC2 CD82 OLA1 GRHPR ALDH18A1 CYB5A SNAP29 QSOX2 GDAP1 RPS10 UBE2I PPM1L APMAP ILK TMEM132A CAPN1 IFI35 COPS2 SLC38A10 LIFR SLC39A6 STXBP1 CNOT12 DDR1 UBE2M NSDHL SERPINE1 SLC25A12 MSMO1 PIP5K1A FUCA1 EEA1 HSPH1 ATP5PB QSOX1 CYB5R1 CANX EXTL2 RUVBL2 ZFYVE16 PAM16 SNX27 TMED2 CCT7 GRB2 MRPS30 DNAJC19 SLC2A1 ROCK2 HSPA8 RPL27A VKORC1L1 TJP1 DLST PSMD7 DNASE2 SLC25A24 TMCO1 PMPCB FITM2 CALU SLC9A1 TRIM25 KGD4 LLGL2 EPS15 RAB2B GLO1 GBA1 RHPN2 ATP5MG ERAP2 GRPEL1 FAM234B C1QBP ACO1 SSR4 FEN1 SDF2 LAMC1 ATP11B CAND1 PPL CRIP1 NDUFA13 PLOD2 THBS1 RAB12 EIF3L RHOB COPB2 SLC25A6 TIMM10 SUCLG2 TMEM120A EMB B4GALT6 HDLBP GHITM EXOC2 CYB5B LARS2 NECTIN2 RAB6B AP2M1 MCCC1 SLC35F2 CAMK2D WBP2 EIF5A EBP MYL12B PCLAF LSS YWHAE SOD1 VPS29 MTCH2 SFXN3 CERS6 PFN1 SNAP23 RAB3GAP2 HEG1 EPHA2 TMEM87A TGOLN2 PRNP MICAL2 SNX3 PSMA1 TBCA ANXA5 MYO1C ERGIC2 SEMA4C CLTB EDF1 ABCD3 ATP1A1 MRPS17 MYO10 ARCN1 TSFM OAT BTF3 OGDH EEF1A1 PABPC1 C5orf15 PLOD3 MED29 DMXL1 IL4R PNPT1 PARD6B LAMP1 TMF1 SEC22A LTA4H HMGCR PXN ADSL MRPS6 ATP2A2 PSMD1 VPS45 NIBAN2 THY1 ARHGAP1 GGH FUS MCCC2 SWAP70 ERP29 B3GALNT1 PRR11 PSMC3 RPL35A DHRS7 CDC42SE2 RPL32 TFG HMOX2 LIPG FAS CLPP CACHD1 SERBP1 POFUT1 GSK3B FARSB PDCD6 TM9SF1 RAB33B SH3GLB1 PSMC1 ATP13A3 MARCKSL1 TNFRSF21 PREB UGP2 SBF1 IMPDH2 GALNT10 LASP1 AP3M1 LSG1 MAP1B DNAJC5 MXRA7 RPS2 KPNA4 SUGT1 AP2S1 GLA SELENOT PKM AP3B1 ARPC3 MPDU1 LMAN2 ACTR3 RPP25 CARHSP1 RPS8 EXOC3 ERBB2 GOLPH3 SRP68 SDHA FECH GORASP2 CCN1 PTP4A2 RABAC1 MRPL11 MAN2A2 TXNL1 ATP6V1F FUT8 SLC1A4 FAF2 CRIM1 PTMS SCCPDH CNP AIFM2 TMEM165 MGME1 KPNA1 ITGB1 MPZL1 ARRDC3 SIL1 BAIAP2L1 LIPA POR CLSTN1 PTCD3 CALCOCO1 AKAP12 RAB27B TSPAN13 NEU1 SFXN1 AARS1 CDCA3 OCLN UBA1 FKBP8 HSPE1 PPIB ITFG1 USO1 HINT2 HACL2 CAV2 COXFA4 ATP6V0D1 RAB3D VMP1 GFM1 GNA12 KEAP1 TUBB TMEM181 RAB24 SFT2D3 SLC9D1 ELOVL5 SDC2 RPL10 CERS2 ACTR2 EIF2S2 CC2D1B NDUFS1 YWHAQ PRDX6 RPS12 CD46 SET SMIM20 MRPL17 PMM2 KRAS SACM1L CAST IER3IP1 RB1CC1 GULP1 PAM S100A11 MRPS31 CTSL PICALM COL11A1 COMMD3 GPRC5A SELENOF RPL7 ADGRG6 APPL2 NUCB1 TF C6orf47 MANBA CSNK2B HYOU1 CCT5 TBL2 RAB18 STMN1 PDCL3 CFL2 SLC35B2 GLT8D1 MIX23 YKT6 PRKAA1 SCYL1 OSBP SDHB KCNMA1 F3 TPM2 MGAT4B GLG1 RPS4X TIMM8A MRPS23 LGALS3 STX3 VWA1 EZR CAPZB MYO18A LXN DEGS1 SPARC SSBP1 IPO5 ACAD9 RAB8A VDAC3 FAHD1 SQOR HMGA1 TMEM43 LIMA1 AK3 NSFL1C ALG8 VPS37B AUP1 NPTN PLGRKT PSMD2 EMC4 PEX19 UBTD1 ERGIC3 MYCBP SPPL2A SCRIB TAX1BP1 PTRHD1 APEH DHCR24 LEMD2 TCIRG1 SERP2 CCZ1B STX17 CISD1 MRPS18C AK2 PPA2 DLAT ITGAV ERBIN TIMM23 MVP CMPK1 GOLM2 HSP90AA1 TTC13 ATP5IF1 MICAL1 OSBPL8 BOLA3 BLVRA RHEB FLOT2 GNAO1 RPL18 EIF4A2 TNFAIP2 EIF3K CCDC22 RAB32 CNNM3 CNNM4 ARL8B SPTBN1 SRI AGFG1 ASNS ITGB5 MRPL49 NF1 RETSAT POLDIP2 SLC25A10 FKBP15 CLINT1 TRIP10 SLIRP ATG3 LMBRD1 GCN1 ARFRP1 GPD2 DNMBP SYT1 CDV3 PTPRS HSD17B11 UBIAD1 TP53I11 ACOT13 LPCAT2 MON1B DNAJB11 MTERF4 ALDOA HIBCH RPL11 ABCF2 ITGA5 EXOC4 TWF1 ATP2B1 GNA13 CAV1 CSNK2A1 NRP1 GALNT1 DHODH AK4 NBAS LRP11 ITGA3 PDAP1 SLC3A2 SEC62 RPS28 G6PD RSU1 PTPRJ HSPA1A PRDX5 TMEM248 MCAM IL13RA1 NAGA MRPL58 ADM MRPL44 SNX1 HEXB COMMD4 BCAP31 CFL1 CLCN5 NAP1L1 BROX DNAJB2 RHOT2 RRM1 ACLY HNRNPDL PDCD5 WDR20 CRTAP ABLIM1 KPNA3 MAGT1 SCARB2 HMGB1 TOMM20 CALCOCO2 EIF3C FADS2 RCN2 NDUFS2 SLC30A6 TMED9 DCTN1 STIP1 MT-ND5 RMDN1 SHMT2 SYAP1 ARF5 KIAA2013 ADK CTTN PDHB ATP9B DECR2 IFITM3 SEMA3C HSDL2 MAVS HSPG2 TAP1 CALM1 DNM1L TMEM51 ANXA4 HLA-C GOLIM4 SDC4 SLC4A7 CNN2 LAMB1 S100A4 EIF3A PFDN6 BCAT2 MMP14 ZYX PGRMC2 NDFIP1 CCNYL1 EPHB2 RPL30 SEMA4B GALNT4 ITPA VPS13C AHCY SEPTIN7 IDH3A CSDE1 TMEM185A ITCH KRT1 ALDH1B1 NOMO3 TIMCC LRRC8A JAG1 LACTB CLGN MARCKS PSMA5 TMEM33 FASTKD4 EI24 RTN1 CAPN2 SEC61A1 ATP6AP2 LMAN1 TMEM222 MRPL39 CUL5 STRAP CAVIN1 SOD2 CD99L2 SLC39A10 YIPF4 MANF B4GALT1 CD164 ZDHHC17 GALNT6 LMBRD2 PHLDA2 HPCAL1 MMP2 PSAP STIM1 INF2 CYFIP1 PPP2R1A SPCS2 SPTLC2 TMED1 BUB3 VASN STIMATE DIPK2A TIMM17B BAIAP2 BMERB1 NDST1 SEC11A BET1L VPS26B RXYLT1 PAK4 LIN7C PRCP COX19 GLCE CYP20A1 STIM2 DPY19L1 NCLN BCL10 GALNT11 EMP3 SIAE NCKAP1 SLC35A1 FKBP3 HBA1 PRKAR1A NDUFS4 USE1 CYP51A1 ARHGEF2 CCPG1 RP2 TM9SF2 EXOC1 GXYLT1 TMPO NBR1 CAPNS1 SELENOS TPM3 RUVBL1 SLC30A5 RAB1B SGPL1 ATP6V1B2 EIF3E RPL17 LRRC8D MREG PTGES3 DHCR7 FKBP10 STX12 APOB BAG2 VAPA GDI2 STX2 FKRP VPS39 ALDH7A1 WASHC1 PCYOX1 PRPS1 PDIA4 MMUT VMA12 MRPL48 APOE CYCS CNPY3 VAMP8 PAFAH1B2 TPI1 FTL ALCAM RAB13 WDFY1 CEND1 ACAT2 LBR RPL24 FNDC3A ATP5ME VPS4A UFL1 PUS1 CCT2 TMEM67 ETF1 TIMMDC1 SLCO4A1 FDFT1 MRPL51 CAT TNFRSF10A GNPTAB SLC16A1 RRAGC DUT AP2A1 SNTB2 KIDINS220 SPCS3 SCRN1 MYDGF SND1 HARS1 ARL8A HADH XRCC6 RHOG RAB31 RPL22 ESYT1 DENR CD44 SHB SDCBP LONP1 HARS2 SVIL PPP1R18 PHGDH IKBIP C6orf120 ABCC5 STK26 MRPS28 CTSV AGRN GNE DAGLB HNRNPA1 KIRREL1 CTSC ECE1 YARS1 ABCC1 TMEM184C CAP2 SLC6A6 FBL FAM177A1 ESD IDI1 MOSPD2 SLC26A2 RPS5 LMNA KPNB1 GGCX HNRNPD RPL27 CMTM6 VARS1 ELOC PYCR1 SEC61G PLAU ERAP1 SCD COXFA4L3 DYNLL1 SUSD2 B3GAT3 GSN UBQLN2 LRRFIP1 IPO7 ZC3H15 EPCAM PRAF2 ACOT7 GAL PNP CUL3 STMN3 UACA CDC37 FERMT2 GPR107 STT3B DBNL DYNLL2 SLC66A2 ANTXR1 TXN NDUFA3 RPL35 ATAD3B CKAP5 RAB3B PDCD10 SRSF3 ATP6V0A1 TOMM40 B3GLCT EHBP1L1 ERLIN1 RPLP2 JUP CLDND1 TOR4A HMOX1 ABCE1 RAN PYCARD SLC12A6 COMMD10 UQCC6 STAT3 DHX32 RAC1 DNAJA1 ELOB PARVA ERP44 CSNK1G3 SMPD1 CANT1 DARS2 CYB561A3 BLMH FCGRT CPM EIF2S3 SLC25A3 DDRGK1 CISD2 BZW1 EPS8 CCT6A ACO2 RAB22A P2RX4 PTPN14 NDUFAB1 RPL31 PPP1R9B ANO6 ACOT2 DBI JAK1 SPTAN1 ADGRG1 ATAD3A PDIA6 FYCO1 APLP2 AP1M1 HIGD2A TTYH3 NDUFB1 RAB29 NDUFA10 BCAP29 PSMD10 SLC12A2 ZDHHC9 NDUFB9 MCFD2 ACADVL NHLRC3 ANXA2 ATP6AP1 ENDOD1 FLNB STK11IP ATP6V1D NCOA4 MGAT1 BMPR2 CHMP4B PACSIN2 REEP3 PRXL2A STX7 ERO1A RPS18 GLOD4 ANGPTL4 HSD17B7 TOM1L1 PRKACA GALC POMGNT1 EEF2 STEAP3 FNDC3B SQLE CSTB H4C1 PLSCR1 PIGS DKK3 FLVCR1 FMNL2 TMEM115 PSMB1 BCL2L13 ACTA2 MRPL1 MFGE8 TPD52L2 TRAP1 CD59 MDH2 HMGB2 FDXR RDH14 FUT4 FKBP2 GUSB PPP1R12A SRPRA ATP2C1 TPST1 PCBP1 GJA1 HERC4 RPL23 GNAQ TRIO SLC12A4 C1GALT1 ORMDL2 NPC2 NUDT5 AGPS GPX8 CCDC134 COX6C CPNE3 HSPD1 HDHD5 ACOT9 MRPS15 PLBD2 CTSH ANKLE2 PARP14 ABI1 AFDN MAP1LC3B2 UBXN4 RPN1 UGCG EPB41L2 NDUFS3 CNPY4 CD320 COTL1 AHCYL1 COX4I1 ALDH9A1 GPRC5C PIP4K2B CLCC1 EIF2A EMC3 TARS1 SCAMP3 MET GOLGB1 SLC35B3 CLN5 MAN1B1 VDAC1 TLN1 SGTA DNAJC16 CD2AP PIGG PALM2AKAP2 ETFA POGLUT3 ABCF1 TPRG1L MOSPD1 MRPL38 MRC2 DNAJA3 RPL39 TYW1 EHD1 EHBP1 SLC25A20 CDK1 EPHB4 HSPA9 MRRF TNFRSF10B DSG2 GOT2 TFPI FLOT1 SQSTM1 H1-5 MINPP1 RPS7 NACA CDC42BPB AMIGO2 LGMN WFS1 VPS35 TRAM1 CACYBP LAPTM4A OS9 FARP1 CD109 SLC25A13 SIRT5 ARF6 ACP2 CUL4A RARS1 HUWE1 GLB1L2 FBLN1 HADHA ARHGDIA CYRIB TXNRD1 PLXNA1 ZDHHC20 RAP2A DNAJB14 OSTM1 PLS1 MRPL37 MESD LAMTOR1 EXOC8 FUNDC2 TOR1A LYN ZDHHC5 SCFD1 ATL3 STAMBP EIF3G PRKCA APOOL CHMP5 GOLGA5 DPM1 WDR48 TMEM205 TM9SF3 CD9 COL18A1 ACSL3 EHD2 PSMB3 TM7SF3 CPQ MTHFD2 TMX3 PRKCSH CNDP2 PLOD1 PRKAR1B PRDX3 LRRC8C CORO1B CTBS MTERF3 VPS26A PGK1 RACGAP1 S100A16 AGR2 COLGALT1 ITPR2 ARF3 DLG1 SEC63 FAT1 EIF4A1 EIF3J L1CAM APOO NNT RDH11 CLTC CHMP2B SLC25A22 TMEM126B PTRH2 EIF4G2 WASHC3 TMEM106B SNAPIN SDC3 SLC25A11 CSRP1 SCARB1 GSTM3 P3H1 SLC38A2 NUDC DYNC1LI1 NDUFC2 SLC38A1 SGSH CKB NDUFB10 EIF3B HMGN2 RCN1 ATP2B2 LACTB2 KIAA0319L PEX11B UQCC1 IQGAP1 MRPL41 PAK2 RNH1 STX18 UBE2J2 TRPV2 TMEM214 PEA15 RPL18A TOMM7 EEF1B2 BNIP3 ADAM9 IL27RA ARPC5 RAB4B RAB21 ANTXR2 TOP2A SYVN1 B4GALT4 SEPTIN11 TMEM70 S100A10 HSD17B12 ADH5 TSG101 BSG ELOVL2 PLEKHB2 SLC29A1 FTH1 POGLUT1 RPL37A COMMD1 TJP2 SLC15A4 PSMD8 EREG EXOC6B APP YARS2 MCU SEMA3A PGRMC1 GSTK1 ZC3HAV1 PPIA NOTCH2 CHCHD6 GSTP1 WASHC4 MYO1E CD276 HLA-A NLN RPS17 RPL7A CDC50A LRRC59 ECSIT PSMB7 USP33 RAP1B DBN1 RINT1 PODXL AIFM1 CUX1 OXA1L COX5B F5 PLIN3 MRPS10 SLC5A3 SUCLG1 CAB39 SLK MAPRE1 MICOS13 GOPC TOR1AIP2 IDH2 PTPN23 CSGALNACT2 LPCAT1 MACF1 STARD3 TRPA1 DDX17 SCPEP1 PITPNB UGDH CLU MRPS35 B4GALT7 BICD2 PPFIA1 CDCP1 SYT11 DTNB CDK5RAP3 GNB1 ECI2 PLBD1 ADGRL2 YES1 RAP2B CTNNA1 ST3GAL4 VIM GBF1 DSTN SUPV3L1 HLA-E EPHX1 MRPL3 NDUFA7 FIS1 COPE CD81 PTPN2 RAB9A DHFR AFAP1L2 NME2 SCAMP1 PSMC4 TSPAN4 TAGLN2 SMC4 COMT IMMT ADPGK ITM2C PKN2 PPIF HRAS DPP3 RAB11B COX7A2L STAT1 IARS2 PI4K2A NIPA1 RARS2 ANPEP BPNT2 TUFM TMEM192 UTRN S100A13 GPR39 AHNAK YWHAH RAB5C NT5E EIF4G1 UFM1 CLPTM1L CASK ATP1B3 EPB41L5 NHERF1 PTPRK YIPF3 PARK7 SLC4A2 MRPS22 HSD17B10 CLCN7 S100A6 LRPPRC TGFBI MAN2B1 MGAT2 GAPDH PSMD6 ARPC5L XRCC5 RANGAP1 PSAT1 ACTN4 DNAJC10 MRPL22 SEPTIN6 F2R NDUFA9 APOL2 LGR4 TBC1D15 PLXNB2 PLXND1 CLPTM1 GOLGA4 PIGK GNA11 CIAPIN1 LDLR RPL4 PRDX4 EMC1 TXNDC12 BRI3BP GATD3 JAM3 VPS28 ME2 MDH1 MERTK HEXA ECHS1 EPDR1 DYNC1I2 CD99 CFAP210 EIF5B CLIC4 GPI RRAS2 MRPL18 MICU1 GSTO1 SPAG1 PTPN1 GANAB MTX2 EDIL3 MRPS24 AP1G1 TRIM13 BORCS5 MGAT5 TMED3 CAPZA2 CAPZA1 CREG1 MEAK7 TOMM70 SLC39A7 KPNA2 HMGB3 SLC1A5 DYNC1LI2 REEP5 VAMP2 FDX1 SEPTIN9 OPA1 HLA-B IDE AP2A2 NDUFV3 PSMA2 FAM234A ALG5 TSPAN14 RPS25 COMMD6 ACAT1 ATP5F1A LRP12 WASHC5 LETM1 ABHD14B MAN2A1 MRPL9 GNG5 MSN STOM ARMC10 ATP6V1H MGRN1 EIF4E HSP90B1 MYH10 BANF1 CLPX PALS1 EXT2 PEBP1 ITM2B DIAPH1 PSMC2 KRTCAP2 SERPINC1 ATP6V0C PFDN4 ARF4 SCP2 HSPB1 RPL3 LGALS1 LNPEP TPT1 CAP1 GART STUB1 SLC31A1 ATP2B4 MRPL28 NGRN PLD1 TGFBR2 DNAJC3 ERLIN2 GCSH RAB14 RPS19 SLC36A1 PRKCD MAPK1 IVD DTYMK S100A9 PTPN11 SCAMP4 RPL12 MRPL47 PGD SNX16 GINM1 YWHAZ CHMP1A DARS1 MRPS7 TMEM59 OSBPL10 VPS4B SPR MRPS2 ATP1B1 RPL5 SLC20A1 MRPL10 KIF16B ANXA1 HIBADH P4HA2 PLK1 LAMTOR5 ARL3 AKT2 ASAH1 PFDN2 OTUB1 HADHB PLS3 CTDSP1 NAMPT CTSB RPN2 HM13 PDCD6IP PPP5C TPM1 CLDN4 DNASE1L3 NMI RPS3 TXNDC17 PMPCA MRPL46 ATP5F1C DAP3 CD47 FAM219A DNAJC13 NDUFAF4 DAG1 CHST3 NAPA ARSB SYNJ2BP CHMP6 GSPT1 PTGES2 PFDN5 TUBA1C STX8 UBE2Z NDUFAF6 BAG3 DDX6 PSMC6 MIA2 AXL SPG21 CUL1 COX5A TMEM63A CALR RTN4 OSBPL9 STXBP2 RRBP1 ECI1 TNPO1 GFPT1 STAM2 FAM162A TIMP2 UBE2V1 MLEC ATP6V0A2 AKAP11 PIN4 TMED10 ITPR3 RPS11 SSR3 PRDX1 NENF NAXE TGFBR1 P4HA1 PLEC MRPL43 NCEH1 GPX7 TMED5 PSMA7 F2 RAB11A MRPS25 SDF4 TMX2 GNPTG CCDC126 MT-ND2 CYB5R3 AGA FASN SPTLC1 EIF3H STOML2 SORL1 QRSL1 RPS27 EXOC7 UAP1 RAP1A EEPD1 SPRY4 COPB1 WASHC2C CSNK1A1 TMEM97 TEX264 COL2A1 CSTA PSME2 SERINC3 IL6ST EXOC5 YWHAB PRORP
